Paper: PMC8395746
Source: Rummagene, which extracts columns of genes from supplementary tables. Genes are given as human symbols even where the study used another organism, and not in the table's order.

Column: ijms-22-08764.nxml--Gene_Name
Caption: expression were analyzed with REST2009 (QIAGEN, Hiden, Germany), software that uses Pfaffl method (see **Table 4**)  Characteristics of the primers used for real-time PCRCOL1A1OCNPHEXRPL15RUNX2
Genes (5): RPL15, COL1A1, RUNX2, PHEX, BGLAP
